Paper: PMC2528016
Gene lists read by software from the paper's tables and supplementary files (Rummagene). Names were converted to human gene symbols, whatever the organism studied; row order is not kept.

Column: 1471-2148-8-241-S1.xls-human-Genes
Caption: inventories from these mammalian genomes after in-depth screening and examination (summarized in additional file **1**)  Additional file 1table 1. KRTAP genes in the human, chimpanzee, rhesus macaque, dog, mouse, rat, opossum, and platypus genomes  Click here for file
Genes (93): KRTAP1-1 KRTAP1-3 KRTAP1-4 KRTAP1-5 KRTAP10-1 KRTAP10-10 KRTAP10-11 KRTAP10-12 KRTAP10-2 KRTAP10-3 KRTAP10-4 KRTAP10-5 KRTAP10-6 KRTAP10-7 KRTAP10-8 KRTAP10-9 KRTAP11-1 KRTAP12-1 KRTAP12-2 KRTAP12-3 KRTAP12-4 KRTAP13-2 KRTAP13-3 KRTAP13-4 KRTAP16-1 KRTAP17-1 KRTAP19-1 KRTAP19-2 KRTAP19-3 KRTAP19-4 KRTAP19-5 KRTAP19-6 KRTAP19-7 KRTAP19-8 KRTAP2-1 KRTAP2-2 KRTAP2-3 KRTAP2-4 KRTAP20-1 KRTAP20-2 KRTAP21-1 KRTAP21-2 KRTAP21-3 KRTAP24-1 KRTAP25-1 KRTAP26-1 KRTAP27-1 KRTAP29-1 KRTAP3-1 KRTAP3-2 KRTAP3-3 KRTAP4-1 KRTAP4-11 KRTAP4-12 KRTAP4-2 KRTAP4-3 KRTAP4-4 KRTAP4-5 KRTAP4-6 KRTAP4-7 KRTAP4-8 KRTAP4-9 KRTAP5-1 KRTAP5-10 KRTAP5-11 KRTAP5-2 KRTAP5-3 KRTAP5-4 KRTAP5-5 KRTAP5-6 KRTAP5-7 KRTAP5-8 KRTAP5-9 KRTAP6-1 KRTAP6-2 KRTAP6-3 KRTAP8-1 KRTAP9-1 KRTAP9-2 KRTAP9-3 KRTAP9-4 KRTAP9-6 KRTAP9-8 KRTAP9-9 SCYGR1 SCYGR10 SCYGR2 SCYGR3 SCYGR4 SCYGR5 SCYGR6 SCYGR7 SCYGR8

Column: 1471-2148-8-241-S1.xls-chimpanzee-Gene
Genes (91): KRTAP1-1 KRTAP1-3 KRTAP1-4 KRTAP1-5 KRTAP10-1 KRTAP10-10 KRTAP10-11 KRTAP10-12 KRTAP10-2 KRTAP10-3 KRTAP10-4 KRTAP10-5 KRTAP10-6 KRTAP10-7 KRTAP10-8 KRTAP10-9 KRTAP11-1 KRTAP12-1 KRTAP12-2 KRTAP12-3 KRTAP12-4 KRTAP13-1 KRTAP13-2 KRTAP16-1 KRTAP17-1 KRTAP19-1 KRTAP19-3 KRTAP19-4 KRTAP19-5 KRTAP19-6 KRTAP19-8 KRTAP2-1 KRTAP2-2 KRTAP2-3 KRTAP2-4 KRTAP20-1 KRTAP20-2 KRTAP21-1 KRTAP21-2 KRTAP21-3 KRTAP24-1 KRTAP25-1 KRTAP26-1 KRTAP27-1 KRTAP29-1 KRTAP3-1 KRTAP3-2 KRTAP3-3 KRTAP4-1 KRTAP4-11 KRTAP4-2 KRTAP4-3 KRTAP4-4 KRTAP4-5 KRTAP4-6 KRTAP4-7 KRTAP4-8 KRTAP4-9 KRTAP5-1 KRTAP5-10 KRTAP5-11 KRTAP5-2 KRTAP5-3 KRTAP5-4 KRTAP5-5 KRTAP5-6 KRTAP5-7 KRTAP5-8 KRTAP5-9 KRTAP6-1 KRTAP6-2 KRTAP6-3 KRTAP7-1 KRTAP8-1 KRTAP9-1 KRTAP9-2 KRTAP9-3 KRTAP9-4 KRTAP9-6 KRTAP9-7 KRTAP9-8 KRTAP9-9 SCYGR1 SCYGR10 SCYGR2 SCYGR3 SCYGR4 SCYGR5 SCYGR6 SCYGR7 SCYGR8

Column: 1471-2148-8-241-S1.xls-rhesus_macaque-Genes
Genes (90): KRTAP1-1 KRTAP1-3 KRTAP1-4 KRTAP1-5 KRTAP10-1 KRTAP10-10 KRTAP10-11 KRTAP10-12 KRTAP10-2 KRTAP10-3 KRTAP10-4 KRTAP10-5 KRTAP10-6 KRTAP10-7 KRTAP10-8 KRTAP10-9 KRTAP11-1 KRTAP12-1 KRTAP12-2 KRTAP12-3 KRTAP12-4 KRTAP13-2 KRTAP13-3 KRTAP13-4 KRTAP16-1 KRTAP17-1 KRTAP19-1 KRTAP19-2 KRTAP19-3 KRTAP19-4 KRTAP19-5 KRTAP19-6 KRTAP19-7 KRTAP19-8 KRTAP2-1 KRTAP2-2 KRTAP2-3 KRTAP20-1 KRTAP20-2 KRTAP20-3 KRTAP21-1 KRTAP21-2 KRTAP21-3 KRTAP24-1 KRTAP26-1 KRTAP27-1 KRTAP29-1 KRTAP3-1 KRTAP3-2 KRTAP3-3 KRTAP4-1 KRTAP4-12 KRTAP4-2 KRTAP4-3 KRTAP4-4 KRTAP4-5 KRTAP4-6 KRTAP4-7 KRTAP5-1 KRTAP5-10 KRTAP5-11 KRTAP5-2 KRTAP5-3 KRTAP5-4 KRTAP5-5 KRTAP5-6 KRTAP5-7 KRTAP5-8 KRTAP5-9 KRTAP6-1 KRTAP6-2 KRTAP6-3 KRTAP7-1 KRTAP8-1 KRTAP9-1 KRTAP9-2 KRTAP9-3 KRTAP9-4 KRTAP9-6 KRTAP9-7 KRTAP9-9 SCYGR1 SCYGR10 SCYGR2 SCYGR3 SCYGR4 SCYGR5 SCYGR6 SCYGR7 SCYGR8

Column: 1471-2148-8-241-S1.xls-mouse-Gene_name
Genes (95): KRTAP1-1 KRTAP1-3 KRTAP1-4 KRTAP1-5 KRTAP10-1 KRTAP10-10 KRTAP10-11 KRTAP10-12 KRTAP10-2 KRTAP10-3 KRTAP10-4 KRTAP10-5 KRTAP10-6 KRTAP10-7 KRTAP10-8 KRTAP10-9 KRTAP11-1 KRTAP12-1 KRTAP12-2 KRTAP12-3 KRTAP12-4 KRTAP13-1 KRTAP13-2 KRTAP13-3 KRTAP13-4 KRTAP16-1 KRTAP17-1 KRTAP19-1 KRTAP19-2 KRTAP19-3 KRTAP19-4 KRTAP19-5 KRTAP19-6 KRTAP19-7 KRTAP19-8 KRTAP2-1 KRTAP2-2 KRTAP2-3 KRTAP2-4 KRTAP20-1 KRTAP20-2 KRTAP20-3 KRTAP20-4 KRTAP21-1 KRTAP21-2 KRTAP21-3 KRTAP24-1 KRTAP26-1 KRTAP27-1 KRTAP29-1 KRTAP3-1 KRTAP3-2 KRTAP3-3 KRTAP4-1 KRTAP4-11 KRTAP4-12 KRTAP4-16 KRTAP4-2 KRTAP4-3 KRTAP4-4 KRTAP4-5 KRTAP4-6 KRTAP4-7 KRTAP4-8 KRTAP4-9 KRTAP5-1 KRTAP5-10 KRTAP5-11 KRTAP5-2 KRTAP5-3 KRTAP5-4 KRTAP5-5 KRTAP5-6 KRTAP5-7 KRTAP5-8 KRTAP5-9 KRTAP6-1 KRTAP6-2 KRTAP6-3 KRTAP7-1 KRTAP8-1 KRTAP9-1 KRTAP9-2 KRTAP9-3 KRTAP9-4 KRTAP9-9 SCYGR1 SCYGR10 SCYGR2 SCYGR3 SCYGR4 SCYGR5 SCYGR6 SCYGR7 SCYGR8

Column: 1471-2148-8-241-S1.xls-rat-Genes
Genes (94): KRTAP1-1 KRTAP1-3 KRTAP1-4 KRTAP1-5 KRTAP10-1 KRTAP10-10 KRTAP10-11 KRTAP10-12 KRTAP10-2 KRTAP10-3 KRTAP10-4 KRTAP10-5 KRTAP10-6 KRTAP10-7 KRTAP10-8 KRTAP10-9 KRTAP11-1 KRTAP12-1 KRTAP12-2 KRTAP12-3 KRTAP12-4 KRTAP13-1 KRTAP13-2 KRTAP13-3 KRTAP13-4 KRTAP16-1 KRTAP17-1 KRTAP19-1 KRTAP19-2 KRTAP19-3 KRTAP19-4 KRTAP19-5 KRTAP19-6 KRTAP19-7 KRTAP19-8 KRTAP2-1 KRTAP2-2 KRTAP2-3 KRTAP2-4 KRTAP20-1 KRTAP20-2 KRTAP20-3 KRTAP20-4 KRTAP21-1 KRTAP21-2 KRTAP21-3 KRTAP24-1 KRTAP26-1 KRTAP27-1 KRTAP29-1 KRTAP3-1 KRTAP3-2 KRTAP3-3 KRTAP4-1 KRTAP4-11 KRTAP4-12 KRTAP4-2 KRTAP4-3 KRTAP4-4 KRTAP4-5 KRTAP4-6 KRTAP4-7 KRTAP4-8 KRTAP4-9 KRTAP5-1 KRTAP5-10 KRTAP5-11 KRTAP5-2 KRTAP5-3 KRTAP5-4 KRTAP5-5 KRTAP5-6 KRTAP5-7 KRTAP5-8 KRTAP5-9 KRTAP6-1 KRTAP6-2 KRTAP6-3 KRTAP7-1 KRTAP8-1 KRTAP9-1 KRTAP9-2 KRTAP9-3 KRTAP9-4 KRTAP9-9 SCYGR1 SCYGR10 SCYGR2 SCYGR3 SCYGR4 SCYGR5 SCYGR6 SCYGR7 SCYGR8

Column: 1471-2148-8-241-S1.xls-dog-Genes
Genes (91): KRTAP1-1 KRTAP1-3 KRTAP1-4 KRTAP1-5 KRTAP10-1 KRTAP10-10 KRTAP10-11 KRTAP10-12 KRTAP10-2 KRTAP10-3 KRTAP10-4 KRTAP10-5 KRTAP10-6 KRTAP10-7 KRTAP10-8 KRTAP10-9 KRTAP11-1 KRTAP12-1 KRTAP12-2 KRTAP12-3 KRTAP12-4 KRTAP13-1 KRTAP13-2 KRTAP13-3 KRTAP13-4 KRTAP16-1 KRTAP19-1 KRTAP19-2 KRTAP19-3 KRTAP19-4 KRTAP19-5 KRTAP19-6 KRTAP19-7 KRTAP19-8 KRTAP2-1 KRTAP2-2 KRTAP2-3 KRTAP2-4 KRTAP20-1 KRTAP20-2 KRTAP20-3 KRTAP20-4 KRTAP21-1 KRTAP21-2 KRTAP21-3 KRTAP24-1 KRTAP25-1 KRTAP26-1 KRTAP27-1 KRTAP29-1 KRTAP3-1 KRTAP3-2 KRTAP3-3 KRTAP4-1 KRTAP4-2 KRTAP4-3 KRTAP4-4 KRTAP4-5 KRTAP4-6 KRTAP4-7 KRTAP4-8 KRTAP5-1 KRTAP5-10 KRTAP5-11 KRTAP5-2 KRTAP5-3 KRTAP5-4 KRTAP5-5 KRTAP5-6 KRTAP5-7 KRTAP5-8 KRTAP5-9 KRTAP6-1 KRTAP6-2 KRTAP6-3 KRTAP7-1 KRTAP8-1 KRTAP9-1 KRTAP9-2 KRTAP9-3 KRTAP9-4 KRTAP9-6 KRTAP9-9 SCYGR1 SCYGR2 SCYGR3 SCYGR4 SCYGR5 SCYGR6 SCYGR7 SCYGR8

Column: 1471-2148-8-241-S1.xls-opossum-Genes
Genes (66): KRTAP1-1 KRTAP1-3 KRTAP1-4 KRTAP10-1 KRTAP10-10 KRTAP10-11 KRTAP10-12 KRTAP10-2 KRTAP10-3 KRTAP10-4 KRTAP10-5 KRTAP10-6 KRTAP10-7 KRTAP10-8 KRTAP10-9 KRTAP11-1 KRTAP12-1 KRTAP12-2 KRTAP12-3 KRTAP12-4 KRTAP16-1 KRTAP17-1 KRTAP2-1 KRTAP2-2 KRTAP2-3 KRTAP2-4 KRTAP20-1 KRTAP20-2 KRTAP20-3 KRTAP20-4 KRTAP29-1 KRTAP3-1 KRTAP3-2 KRTAP3-3 KRTAP4-1 KRTAP4-11 KRTAP4-12 KRTAP4-16 KRTAP4-2 KRTAP4-3 KRTAP4-4 KRTAP4-5 KRTAP4-6 KRTAP4-7 KRTAP4-8 KRTAP4-9 KRTAP5-1 KRTAP5-2 KRTAP5-3 KRTAP5-4 KRTAP5-5 KRTAP5-6 KRTAP5-7 KRTAP5-8 KRTAP5-9 KRTAP7-1 KRTAP8-1 SCYGR1 SCYGR10 SCYGR2 SCYGR3 SCYGR4 SCYGR5 SCYGR6 SCYGR7 SCYGR8

Column: 1471-2148-8-241-S1.xls-platypus-Genes
Genes (64): KRTAP1-1 KRTAP1-3 KRTAP10-1 KRTAP10-10 KRTAP10-11 KRTAP10-12 KRTAP10-2 KRTAP10-3 KRTAP10-4 KRTAP10-5 KRTAP10-6 KRTAP10-7 KRTAP10-8 KRTAP10-9 KRTAP11-1 KRTAP13-1 KRTAP13-2 KRTAP13-3 KRTAP13-4 KRTAP16-1 KRTAP17-1 KRTAP2-1 KRTAP2-2 KRTAP2-3 KRTAP2-4 KRTAP20-1 KRTAP20-2 KRTAP20-3 KRTAP20-4 KRTAP21-1 KRTAP21-2 KRTAP21-3 KRTAP26-1 KRTAP29-1 KRTAP3-1 KRTAP3-2 KRTAP3-3 KRTAP4-1 KRTAP4-11 KRTAP4-12 KRTAP4-16 KRTAP4-2 KRTAP4-3 KRTAP4-4 KRTAP4-5 KRTAP4-6 KRTAP4-7 KRTAP4-8 KRTAP4-9 KRTAP5-1 KRTAP5-2 KRTAP5-3 KRTAP5-4 KRTAP5-5 KRTAP5-6 KRTAP8-1 SCYGR1 SCYGR2 SCYGR3 SCYGR4 SCYGR5 SCYGR6 SCYGR7 SCYGR8
